Paper: PMC4501357
Source: Rummagene, which extracts columns of genes from supplementary tables. Genes are given as human symbols even where the study used another organism, and not in the table's order.

Column: supp_E15-03-0136v1_mc-E15-03-0136-s02.xls-MS_data-Unnamed_2
Caption: Supplemental Materials
Genes (540): FMR1, CDC5L, BYSL, RPS9, RYK, U2SURP, SF3B6, RPLP0, PIEZO2, TRA2A, GEMIN4, DKC1, P4HB, RBBP9, HP1BP3, RPL15, YWHAQ, RPL30, RAP1GDS1, HNRNPF, OBSCN, RC3H1, MRPS34, RPL26, SLC25A11, PYGM, MRPL19, RNF17, SUGP2, SLIT3, DIMT1, RGPD1, LAMA3, FIP1L1, C1QBP, HSPA8, PHF5A, KRI1, MKRN2, DYNC1H1, MKRN3, EIF4ENIF1, RPS15A, FBL, RPS15, FAM120C, PRPF31, GTF2H2, HELZ, SLC25A31, ABCA13, RPS23, MPST, RPL14, PTBP1, OPLAH, DDX1, PABPC3, ELAVL2, LARP1, BLM, HNRNPL, TSLIG3A, LUC7L3, HSPA1A, EIF4A3, PEG10, GHSR, ZC3H6, SYNCRIP, PCBP1, RPL34, PABPC4, PURA, WDR33, STRBP, RPL3L, KANK1, YBX1, CALCOCO2, HNRNPH2, HP, DCP1B, CYP20A1, PZP, EIF4B, TXK, RPS20, SMC6, S100A7, PATL1, SRP14, NKRF, RPP25, SRSF12, ACOXL, DHX36, TRA2B, NCBP3, DNAH12, ZC3HAV1, LGALS7, RCL1, SF3B2, TUFM, FAM120A, RPS14, BAG4, PRC1, IGF2BP3, SMG6, TNIP2, RPL3, ATAD3A, DCAF5, YTHDC1, IGF2BP2, CSTF2, BAX, FBXO11, ELAVL1, SF3B4, PRPF19, TRIM21, DHX30, ZC3H8, SRSF9, H1-10, RPL23A, LYZ, RPL19, TF, FXR2, SNRPD2, CALB1, MAGOHB, PUM1, CHUK, EIF4E2, LMNB1, OGDH, DPM1, YBX3, ATP10B, COG6, DDX17, DDX21, RPS10, ZFR, MAPKAPK2, BMS1, DDX18, MYO1H, ABCC1, NUDT15, RPS27A, RPL10A, RPL4, RIOK1, SRP19, DPYSL5, MATR3, RB1CC1, DNAH3, YWHAE, ABHD8, YWHAH, SCN9A, RPL18, RPL36A, ATXN2, CCPG1, RPS3A, HNRNPA1, PRMT1, APCS, GTPBP4, CCL21, LSM14B, SRSF7, SERPINA1, RPL32, SYMPK, BCORL1, RPL8, H2AC11, ZNF407, RPL7A, RBM10, G3BP1, G3BP2, PGAM5, PTPRB, RBM39, RPL6, LYST, RSL1D1, DAP3, RBM8A, RNH1, LARP4, HSPA5, HNRNPM, ZC3H18, NEFH, LSM12, AGO2, DHX9, WDR49, LIG3, RPL9, CCAR2, GLYR1, TRIM11, S100A9, BAIAP2, RPL27A, DEFA1, HSPA9, RNF216, ATP5F1C, COL27A1, MKRN1, TSPYL6, HNRNPD, ADCY6, ENO1, ARF3, S100A8, CNOT6L, DCP1A, LSM2, CACNA1B, SLC25A5, SF3B1, SPTBN2, SRRT, AHNAK, DDX5, CHERP, TSSK3, RBFOX2, PRRC2B, PRMT5, EIF4G1, SRRM2, RPL38, CNTRL, LSM6, SSB, SNRPN, RPL12, SRSF3, ALPK1, RTCB, OTX2, YTHDF2, EIF4E, CLNS1A, TBR1, MCRIP2, XRCC6, MLH3, RPL11, SLC25A6, RPL35, SQOR, CLASP2, RFC1, KIF11, EIF4A1, DDX50, HNRNPU, CAD, PRRC2A, ATXN10, NEB, GIGYF2, MYH3, MYH7B, RBM14, RPL23, TBC1D15, DCP2, INVS, CSTA, RPS5, RPS17, INA, MRPS28, ANXA2, AGBL3, GOLGB1, RPL22, SLK, UPF1, LTV1, CPSF2, CENPE, VIRMA, KRR1, CAT, KIAA1614, SHROOM3, H4C1, DYNLL1, ARHGAP23, YTHDC2, ABCC11, MCRIP1, ZZEF1, FARSA, NCBP1, HNRNPA3, XRN2, RBMX, PPP1R3D, PTCD3, PNRC1, RPL18A, MYH1, TCEAL4, RPS13, LSM14A, SLC25A3, KIAA0753, DDX3X, ZNF2, NUFIP2, MACF1, KIF1A, PKM, ATP5F1A, ATP5F1B, RPS25, XRCC5, TUBA1B, ZBTB24, TTN, ILF2, LSM1, SLTM, PYGB, SNRPA1, PHLDB1, POLRMT, POP1, PPIB, ILF3, SPTAN1, LHX4, RALY, CYP11B2, RTRAF, ANK3, NAT10, RPS7, WDR77, MFGE8, RPL36, REST, QRICH2, MTMR6, PDCD11, SAFB, FAM110A, ANKRD2, KANK2, FXR1, HNRNPA0, DNAJA1, RPL13, DLGAP5, SF3B3, SRSF2, ZNF326, DHX37, ADGRV1, GNL3, BAG2, NDUFV3, VDAC3, RPL24, RPS24, NRBF2, DLG3, HNRNPAB, HELZ2, RPS18, RPL13A, IGLL5, MAP3K19, RPS8, HBA1, MYLK, LYAR, RPS3, VDAC2, SRSF6, CTSD, ATXN2L, ROCK2, PHB2, RGS3, RRP1B, RPS16, SRPK1, CPSF3, RNF40, RPS11, PPID, AKAP9, UBA6, HNRNPH1, KIF21B, EPRS1, ZNF324, CAPRIN1, VWA3B, CPSF1, MKI67, MXRA5, HNRNPA2B1, CFHR1, KPNA2, RPL17, UTRN, RPS12, DDB1, IGF2BP1, CCDC88C, LSM7, UBB, AOC3, TUBB, HNRNPR, SERPINB3, EDC3, CMSS1, ANKRD35, DHX15, GIGYF1, LBR, CKAP5, MRPS22, PDE4DIP, EDC4, STAU1, PCM1, RPL27, GAS2, SART3, THRAP3, DYNLL2, MRPS27, PCBP2, OTUD4, CASC3, HNRNPK, RPL7, PSMD1, CCDC34, C18orf63, CFAP44, H3-3A, SNRNP70, APOBEC3F, PIP, RBMS3, PTPRQ, TCEA3, PRRC2C, MARF1, STAU2, PPWD1, LSM4, FGF18, MRPS23, CYCS, FUBP3, MRPS18B, PRDX4, HNRNPC, PLEC, NAA10, LSM3, NR1I2, NBPF11, PABPN1, MVK, WRN, CLU, NCBP2, MAP9, NUCLEOLIN, HSPH1, CEP85L, RBM17, UPF3B, MYBBP1A, H2BC18, H1-4, COG7, SRSF1, HERC5, PRDX2, PABPC1, MAGED1, MOV10, DHX57, XRN1, PTCH1, PLP1, PCDHB8, RPL10, H2AZ1, SPTBN5, DHX29, MSI1, DDX6, HNRNPDL, KLHL12, RPL31, FAU, PIP4K2C, VPS39, KCTD8, RPS6, MYO18A, ZCCHC3, YWHAZ, MAF, EEIG1, ACTA2, U2AF2, RPS4X, RPL35A, ACTB, RPS2, HNRNPUL1

Column: 2579.nxml--Unnamed_1
Caption: other components were present further down the list: XRN1, DCP2, and LSM1-7 (except LSM5; **Table 2**)  Functional classification of DDX6 partnersDCP1ADCP1BEDC3EDC4XRN1XRN2DCP2LSM1LSM2LSM3LSM4LSM6LSM7CNOT6LUPF1UPF3BSMG6eIF4A3MAGOHMLN51Y144E-TPAT1BLSM14BLSM14AATXN2LATXN2MOV10AGO2GIGYF2NUFIP2FMRPFXR2FXR1PABPC4PABPC1PABPC3PABPN1LSM12DHX30DHX9HELZYTHDC2HSPA1AHSPA8HSPA9HSPA5HSPH1BAG4BAG2G3BP2G3BP1CAPRIN1LARP1PRMT5NCBP1NCBP2DDX3ZC3H18ARS2eIF4E2eIF4E1eIF4GeIF4BeIF4A1
Genes (57): DDX3X, EDC3, FMR1, FXR1, LSM2, LSM14B, CAPRIN1, ATXN2L, FXR2, DHX30, GIGYF2, DCP1B, NUFIP2, XRN2, SRRT, RBM8A, PABPN1, NCBP1, PABPC1, HSPA1A, LSM6, ATXN2, EDC4, XRN1, PABPC3, LSM1, HSPH1, UPF3B, DHX9, HSPA5, G3BP1, LSM3, DCP2, MAGOH, SMG6, PRMT5, HELZ, LSM12, AGO2, BAG4, LSM4, LSM14A, BAG2, LARP1, UPF1, HSPA8, LSM7, HSPA9, G3BP2, CNOT6L, PABPC4, CASC3, ZC3H18, MOV10, NCBP2, YTHDC2, DCP1A
